Paper: PMC10248824
Gene lists read by software from the paper's tables and supplementary files (Rummagene). Names were converted to human gene symbols, whatever the organism studied; row order is not kept.

Column: CTM2-13-e1293.pdf-0-Prevalence_in_subgroup_50
Genes (43): ARID1A ATM BCL6 BTG1 BTG2 CARD11 CCND3 CD58 CD79A CREBBP DDX3X DUSP2 EBF1 EP300 EZH2 FAS FBXW7 FOXO1 GNA13 H1-2 H1-4 IRF4 IRF8 KMT2D LYN MAPK7 MPEG1 MTOR MYC MYD88 NOTCH2 PIM1 PTPN6 SOCS1 STAT3 STAT6 TET2 TNFAIP3 TNFRSF14 TP53 TSC2 ZFP36L1 ZNF608
